Gene lists read by software from the paper's tables and supplementary files (Rummagene). Names were converted to human gene symbols, whatever the organism studied; row order is not kept.

Genes (64): BACH1, TBX5, SMAD7, RFXANK, MEF2C, ZNF282, SUPT16H, DROSHA, HOXD10, SSRP1, SMARCA5, GATA4, COMMD3-BMI1, TBX3, CALR, RAD23B, NKX2-5, NR4A1, NEO1, HTATIP2, REST, TP53, RARG, GMNN, MYOD1, CTCF, LYL1, PITX2, AGO1, MED30, PPARGC1B, FOXO1, SS18, DDX5, SMARCE1, RCOR1, YY2, KDM5A, NANOG, SETD3, MEIS1, TRIB3, FOXD3, ESRRG, MITF, HTT, PBX3, DNMT3B, TDG, ESR1, DNMT3A, CTCFL, SMYD1, TET2, ATF7, MYOCD, CBX4, KDM4A, LMNA, PPARGC1A, HNF4A, BHLHE41, TSPYL5, AICDA
Column: NIHMS1988356-supplement-1.xlsx-ST8_SkMus_Nets-Upstream_Regulators_SkMus_MUN_HFHSvChow

Genes (189): CUX2, YAP1, FHL2, SKI, CREB1, SP3, CDH1, SKIL, VHL, RBFOX2, DNMT3A, HDAC4, NFYB, CMIP, KLF4, PPARGC1A, NEO1, PAX3, SIRT6, BMAL1, NR3C2, KLF5, FOS, ZNF423, SOX1, NCOA3, IRX6, TFAP2A, ZEB1, STAT4, ING2, EN2, AEBP1, NR2F2, PGR, JUND, SMAD2, ATN1, MYF6, ETS1, LMNA, HEY1, NCOA2, PSEN1, NR2F1, SREBF1, HEY2, NOTCH1, ELF3, NEUROG3, SNAI1, HOXA4, H4C14, RGCC, STAT3, ETV4, POU5F1, ELK3, KLF3, MXD1, BANP, CDKN2A, GADD45B, FOXL2, ATF1, NR1H2, GCM2, HEXIM1, RET, ZBTB18, ERG, YY1, PSMC3IP, FOXA1, EN1, GATA4, ZNF606, GATA3, TGFB1I1, FOXF2, APBB1, H4C3, MRTFB, MED13, NR2C2, ID2, HOXD3, HMGA1, NOTCH4, SMAD7, ESR2, DLX1, GLIS2, LPXN, MTA3, IRF8, SOX2, CKAP4, SUZ12, LEF1, JUN, MED14, HOXD10, PAX1, MED16, LPIN2, MYCL, AHR, MYC, SF1, TSHZ3, SPDEF, EOMES, KLF9, NFIB, EBF1, KLF2, HLTF, TEAD1, STAT1, MLXIP, REPIN1, HSF1, NR1H4, RFX4, FOXL1, KAT2B, RUNX2, NR2F6, PLAGL1, FOSL1, HDAC6, GBX2, JUNB, TGS1, CCAR1, MYBL2, PPARG, KLF11, SMARCA4, AR, LOX, FOXG1, CCN5, HTT, TBX18, NKX2-2, NR1D2, ERRFI1, PKN1, CEBPA, PSMD9, EHMT2, FASTK, TEAD3, TCF4, CREB5, SP1, CTNNB1, NR0B2, MRTFA, TEAD2, HOXC8, SOX3, ZBTB16, TEAD4, ASXL1, ATF2, MAZ, GMNN, SMAD3, HIF1A, DDIT4, DHX9, KDM3A, MESP1, TWIST1, ESRRA, TRIM33, NOTCH3, ZNF652, FOXD1, HHEX, RXRA, FOXA2, CEBPD, HDAC3, ACIN1, WT1
Column: NIHMS1988356-supplement-1.xlsx-ST9_Adipose_Nets-Upstream_Regulators_Adipose_MUNvCON_Off_Chow

Genes (229): FOXO3, RUVBL1, TBX18, HMGA1, TRIM29, NFYA, NCKAP1, MYC, BMAL1, TFEB, ESR2, NR4A1, HNF1B, GLI1, DYNLT3, LMNA, NKX2-1, VDR, RNF14, IPMK, CDX1, H4C3, CTCF, ZBED6, SIM2, EPAS1, VAV1, MED1, ACTN4, PSMA2, AR, KLF13, KLF3, HOXA9, HUWE1, MTA1, IKZF3, CALCOCO2, RBM14, ARID3A, GSC, GLI3, LDB1, JUND, KCNIP3, SP3, ERG, HTT, DACH1, LMO2, PAX3, CCN5, TWIST2, RAD21, SREBF1, GLI2, ILF3, NR5A2, LPIN2, PPARA, STAT2, THRB, CTBP1, ETV5, SCX, EXOSC10, WWTR1, TWIST1, PSMC4, NR0B2, ZBED2, ZFHX3, STAT5B, NGFR, ZNF217, PPARD, HIF1A, PEX14, DNAJB6, HDAC6, SNAI1, TCEAL7, PYCARD, RB1, FOXM1, NEO1, POU5F1, HSPD1, TP63, POLR2A, BRD2, NAB2, JUN, NFYB, PPARG, ELK1, SMARCA2, IKZF1, MESP1, SREBF2, STAT5A, PELP1, YBX1, APEX1, JARID2, ZBTB17, SPZ1, NR1H3, HNF4A, E2F1, VHL, CBFB, SIN3A, SMAD3, CDKN2A, HDAC3, PGR, HDAC1, REL, CEBPE, TP53, NR1H2, SMAD4, FOSL1, NFKB2, ANKRD1, ETV4, HSF2, CTNNB1, NEUROG3, CEBPD, KLF2, STAT4, RBM39, HSF1, RXRA, NPY, CCND1, FOXD2, MYCN, NFKB1, SMARCE1, ATF2, RFXANK, SOX10, SKP2, ETS2, CREB1, GATA4, KEAP1, DAXX, VAV2, PLAG1, FOS, SCP2, ZBTB46, MED4, CARF, EZH2, HOXD3, MTDH, JUNB, ATF1, FOXO1, WWOX, SOX4, ETS1, SRF, RELB, ESR1, SP1, UBE2V1, YY1, CHUK, HIC1, LYL1, CUL1, HOXD10, CNOT7, NFKBIA, HOXA4, IER3, PCGF2, CITED4, AP2A2, ELF3, NRIP1, PHF2, YAP1, RSF1, SPDEF, WT1, RUNX2, SP100, PSIP1, NR3C1, ATN1, COPS5, MLXIPL, PSMD6, CTNNBIP1, HOXA7, SMARCA4, BCL10, FOXO4, TET2, SIRT1, KAT5, AHR, BAG1, ABL1, TCF7L2, MED13, NOTCH1, ICMT, E2F6, TAX1BP3, TEAD4, BRD4, DPF3, NEUROG1, PML, EOMES, LOX, PPP1R13L, SETDB1, CLOCK, MEOX2, MESP2
Column: NIHMS1988356-supplement-1.xlsx-ST9_Adipose_Nets-Upstream_Regulators_Adipose_MUNvCON_HFHS

Genes (175): TEAD3, FOXO3, MED13, SRCAP, TFAP2A, AHR, PYCARD, NKX2-3, TCF7L2, SIPA1, AR, ATN1, EZH2, ETV5, RARB, H4C3, MRTFB, NR5A2, YBX1, ETS1, NFKBIA, PHF5A, RBM39, PHF2, TEAD2, HSPD1, NR1H2, GLI1, SP1, ETS2, SMAD3, OTX2, GLI2, NCOA3, TP63, AIP, STAT3, ZHX2, MYC, CARF, ESR1, KLF3, EBF2, RBL1, TEAD1, ICMT, ETV4, PPARGC1A, KLF2, NR1H3, CITED4, KDM3A, MLX, HLX, DNMT3A, HIF1A, SRF, E2F6, MYCN, AP2A2, MBD3, FOSL1, SNAI1, PSMA2, HMGA1, VAV1, FOXO4, GSC, ACTN4, AEBP1, WWTR1, PURB, PGR, PEX14, MRTFA, RBM14, CTNNB1, TWIST1, NOTCH3, SMARCA4, RXRA, RARG, SIRT1, CREBBP, CUL1, POU5F1, EPAS1, THRB, HOXA4, INSR, SOX17, FOXM1, TAF1B, ZBTB2, DTX1, PSMD6, PPARG, KDM4A, TP53, ETV6, MED1, FLNA, CCN5, VAV2, TOP2B, TAL1, FHL2, IKZF3, ZNF143, ZEB1, MSX1, NR4A3, SQSTM1, ZFPM1, FOXO1, EP300, JUN, CCND1, NME1, HTATIP2, MED4, SP6, RUVBL2, NCOR1, ERG, HTT, NOTCH1, SOX3, CREB1, JARID2, DYNLT3, GON4L, LPXN, LMNA, SATB1, PKN1, BACH2, YY1, HOXD10, PSMC4, MTDH, HOXA7, PPP1R13L, IKZF1, TP73, STOX1, COPS5, HIC1, ATF1, KLF11, ELF5, ZNF423, YY2, HUWE1, PIAS1, MED12, SMAD4, PPARA, EOMES, SP3, KDM5B, SKP2, KAT2B, ZKSCAN3, DUX4, RUNX2, NFATC3, TEAD4, NUPR1, RUNX3, ESR2, HIPK2, PITX2, FOS, HEYL
Column: NIHMS1988356-supplement-1.xlsx-ST9_Adipose_Nets-Upstream_Regulators_Adipose_CON_HFHSvChow

Genes (263): SPTBN1, VDR, MAZ, BMAL2, RXRA, HOXC8, FOXK2, ENO1, PPARA, NFKBID, HAND1, HIVEP3, NFATC3, ERRFI1, ESR1, ARNT, TMPO, USF1, YY1, NFATC2, PPARGC1A, PRMT5, CLOCK, ID4, RUNX3, VHL, MED13, SRF, ZNF217, TEAD4, ESR2, HUWE1, HMGB1, PAX7, ZBTB46, FASTK, CDKN2B, MYC, TGFB1I1, SOX2, FOXP4, TP73, PSIP1, PML, NR4A1, GLI1, HSF1, FOXP3, MSGN1, PPP1R13L, DNMT3A, MESP2, HMGA2, SOX14, GATA3, TP53, THRA, SP1, EOMES, THRB, EPAS1, TEAD2, SETDB1, SOX9, HOXA4, REPIN1, PPARD, CREM, YAP1, MRTFB, ASXL1, NFE2L2, ESRRA, NF1, WWTR1, TCEAL7, GCM2, PITX2, AR, JUN, NCOA3, MED1, BMI1, FOXG1, FOXD1, HOXD10, BRD7, USF2, CEBPA, NFYB, CEBPD, ING2, ZFP36, TERT, E2F1, SNAI2, HHEX, MLXIPL, PRKCB, FOXA1, MYCN, RUNX1, CDKN2A, GMNN, TOP2B, NKX2-3, TBX18, CNOT7, NFATC1, ZBTB17, CMIP, FOS, SMAD3, CCND1, PPARG, POU5F1, FOXO4, SOX3, EP400, JUNB, SMAD2, NR0B2, SIPA1, TP63, SOX1, TBP, ID2, DDIT4, KLF2, GADD45B, PSEN1, ZNF423, KLF6, HDAC3, SIRT1, CYLD, NFIA, ID3, MRTFA, NFKBIB, FOXO3, FOXH1, EBF2, NCOA2, SERTAD2, TFE3, NCOR1, STAT1, MYF6, GLI2, NKX2-1, PLAGL1, WWOX, MECOM, MLX, TEAD3, POU2F2, PGR, TRIM63, NFYA, HDAC1, MESP1, GSC, KDM4B, SREBF2, RORC, NFIL3, LOX, REL, HDAC6, FOXF1, BANP, NR2C2, HLTF, KLF4, FOXC2, AHR, ITSN1, BHLHE40, KDM3A, IRF1, TCF7L2, NR3C1, ZNF143, FOSL1, NRIP1, ZIC5, NFIX, PRDM16, FOXM1, EEF1G, STAT3, ZEB1, CABIN1, HMGA1, SMARCA4, GBX2, MEF2A, RXRB, GLIS2, SNAI1, HIF1A, KLF11, PAX4, ZBTB18, E2F2, TEAD1, NR1D1, NR1I3, CREB1, ILF3, GATA4, FOXD2, NR1I2, SMAD5, SMAD7, BATF3, EBF1, ELF5, H2AZ1, NR1H4, FOXF2, KHDRBS1, ETS2, CREB5, BRD4, NFKBIA, ETV5, IRF8, SREBF1, CTNNB1, BTG2, LPIN1, CDH1, KLF15, AEBP1, HDAC4, MYB, BMAL1, BRD8, CEBPB, DNMT3L, NOTCH1, SQSTM1, VAV2, WT1, FOXO1, USP22, CITED2, KAT2A, SNCAIP, HOXA9, E2F3, RB1, NFKBIE, TSC22D3, PPARGC1B, SIRT6, PAX3, ZHX2, NONO, MEN1, TFAP2A
Column: NIHMS1988356-supplement-1.xlsx-ST9_Adipose_Nets-Upstream_Regulators_Adipose_MUN_HFHSvChow

Paper: PMC11686573 (part 5 of 5)
